Gene lists read by software from the paper's tables and supplementary files (Rummagene). Names were converted to human gene symbols, whatever the organism studied; row order is not kept.

Genes (374): OPN1MW, S1PR4, GRM4, GPR87, GPR82, CALCRL, P2RY14, CRHR1, GPR65, BDKRB2, SCTR, OXGR1, CELSR2, C3AR1, FFAR2, PTGER2, OPN5, MRGPRE, CCKBR, GABBR1, ADGRL2, P2RY4, FZD8, GPR3, GPR4, GPR156, ADGRA2, PTH1R, S1PR3, P2RY10, CXCR6, XCR1, ADRA1A, CALCR, GPR183, FZD7, SUCNR1, NMUR1, MAS1L, GHRHR, HTR2B, GNRHR, GPR119, TAAR9, HTR6, GPR143, PTGER4, GPRC5A, ADGRG3, EDNRA, GRM7, ADORA1, ADRA2B, PTAFR, QRFPR, MRGPRX2, ADGRF4, GPBAR1, TRHR, HTR1D, CYSLTR2, GPR12, MAS1, MC4R, P2RY6, TAS1R3, GPR25, CCR9, VIPR2, GPR153, HCRTR2, GPR33, AGTR1, CCR4, GPR171, GRM8, P2RY8, RXFP3, ADGRF5, CELSR3, ACKR5, GPR158, GPR37, GPR162, ADGRB2, GPR15, ACKR1, ADGRD2, CCR3, ADRA2A, CX3CR1, ADGRG6, OPRK1, F2RL2, OPRD1, ADGRG5, HRH4, P2RY1, GRM6, CXCR1, CCKAR, MC2R, PRLHR, GPR148, FPR2, FZD4, GPR75, CCR2, ADGRG1, TACR2, GPR21, CCR5, NPFFR1, NPY1R, GPR101, GPR155, ADRA1D, GPR161, OPRL1, MC1R, OXTR, LGR5, GPR35, ADGRF3, ADRB1, MRGPRF, FZD9, NPY5R, GPR173, FZD6, GPR176, GPRC5B, ADGRG2, NPBWR2, ADGRE2, CYSLTR1, BDKRB1, GRM2, GPR55, SSTR4, GPR142, TBXA2R, LPAR3, TACR1, FPR3, FPR1, TAS1R1, RHO, ADORA2B, RRH, CXCR2, OPN1MW2, GPR50, GPR78, GPR61, GRM1, GPR62, MC3R, FFAR3, CHRM1, NPSR1, GPR6, GPR83, ADGRE1, F2RL3, NPBWR1, ADORA3, LPAR4, ADGRD1, AVPR1B, CASR, PROKR1, GIPR, MRGPRD, HCAR3, GPR20, NMBR, BRS3, HRH2, RGR, GPR22, SLC52A2, RXFP4, GPR26, ADGRF1, GPR146, TACR3, FSHR, DRD2, CHRM3, PTGER3, LGR6, ADCYAP1R1, GRM3, AVPR2, CRHR2, GPR84, GPR139, GPHRB, PTGDR, PTGFR, GPR174, MRGPRX3, MRGPRX1, ADGRA1, GPR137, EDNRB, APLNR, MRGPRX4, DRD5, DRD3, CMKLR2, LPAR1, TAAR1, GPRC6A, HCAR1, FZD3, ADGRV1, MTNR1A, CELSR1, ADORA2A, CCR1, AVPR1A, NPFFR2, OPN1LW, HRH3, HTR2A, CHRM4, TAAR2, GALR2, CNR2, GPR31, CNR1, GPRC5D, S1PR5, GPR149, HTR5A, VIPR1, C5AR1, P2RY13, TAAR8, OPN4, GPR151, ADGRL4, GRM5, DRD1, MCHR1, SSTR2, ADRA1B, GPR45, C5AR2, FZD1, GPR179, GALR3, HTR2C, CCR7, MTNR1B, S1PR2, P2RY12, ADGRG4, GPR150, TAAR6, LPAR5, SSTR1, CXCR4, GHSR, GLP2R, LGR4, FZD2, SMO, GPR68, HTR1A, NMUR2, ADGRG7, CXCR3, P2RY2, CHRM5, GPR107, CMKLR1, GPR39, GPR180, GPR27, GPR152, SLC52A1, CCR8, UTS2R, GPR34, OPN1SW, GPRC5C, GPR63, GPR18, P2RY11, MC5R, HTR1E, TPRA1, OXER1, GPR135, CCRL2, PITPNM3, KISS1R, PTH2R, NPY2R, HTR4, RXFP2, RXFP1, PTGDR2, HTR1B, CXCR5, ADGRL1, GPR141, CCR6, GCGR, GPR137B, ADRB3, OR51E1, HRH1, FZD5, FZD10, GPR132, GPR37L1, SSTR5, GPHRA, LTB4R2, TAAR5, OPN3, GPR88, LTB4R, LHCGR, S1PR1, AGTR2, GPR137C, PTGIR, DRD4, CHRM2, F2RL1, ADGRB1, FFAR1, F2R, MLNR, GPR108, HCAR2, GPR157, ADRB2, GPR19, GPR32, GRPR, HTR7, TAS1R2, GPR17, ADGRE3, NTSR2, MRGPRG, ADGRA3, GPR52, ADRA2C, GLP1R, PTGER1, LPAR2, HTR1F, GALR1, ADGRB3, GPR85, GPR160, HCRTR1, PROKR2, ADGRL3, SSTR3, LPAR6, NTSR1, CCR10, MCHR2, GABBR2, TSHR, OPRM1
Column: mmc2.xlsx-Sheet_1_-_GPCRs-GPCR_Receptor_Kinase_Ion_Channel_Gene_Expression_Levels_in_Human_Epidermal_Melanocytes
Caption: Supplementary data

Genes (69): AMHR2, INSR, BMPR1B, INSRR, TGFBR3, NTRK1, ROR1, ACVR1B, NTRK3, LMTK1, AXL, ERBB3, FGFR1, ERBB4, EPHA3, PDGFRA, ACVR1, KDR, LTK, ACVR2A, FLT1, ACVRL1, EPHB3, TEK, MST1R, EPHA5, EPHA4, NTRK2, BMPR2, ERBB2, FGFR3, EGFR, EPHA2, GUCY2C, ROR2, EPHA8, EPHB2, EPHA1, IGF1R, MUSK, TGFBR2, RYK, PDGFRB, FGFR2, ACVR1C, EPHA6, TGFBR1, KIT, FLT3, ALK, EPHB6, ROS1, DDR1, BMPR1A, TIE1, MET, DDR2, MERTK, FLT4, EPHB1, TYRO3, ACVR2B, EPHA7, FGFR4, EPHB4, PTK7, CSF1R, GUCY2D, RET
Column: mmc2.xlsx-Sheet_2_-_Receptor_Kinases-GPCR_Receptor_Kinase_Ion_Channel_Gene_Expression_Levels_in_Human_Epidermal_Melanocytes
Caption: Supplementary data

Genes (293): KCNH2, KCNS1, TRPV2, SCN4A, AQP2, GLRA2, CLCN2, ANO6, GLRA1, KCNU1, KCNA3, CHRND, MCOLN1, TRPC5, GABRA3, CLIC6, SCN7A, CHRNB1, KCNK2, P2RX6, TPCN2, CLIC4, MCOLN2, KCNJ11, KCNV1, KCND3, CNGB3, TRPM8, ANO3, KCNK18, PKD2, CACNA1G, CHRNA4, CLCN7, KCNH3, KCNA1, KCNJ14, KCNA6, KCNJ10, GJA8, GRIK4, SCN2A, GJD2, RYR2, GABRP, TRPC3, BEST2, SCNN1B, KCNC4, ITPR1, KCNA5, GJB3, GABRD, P2RX4, GJC1, CHRNA5, AQP7, CACNA1A, KCNS3, TRPV5, TRPV6, KCNH4, KCNJ8, AQP5, CHRNA2, KCNJ12, AQP1, GRIA1, KCNG4, GRIK2, KCNK12, GJA5, CNGA2, GRIN3B, CLCN3, GRIN1, HCN4, GABRA4, PANX2, CATSPER1, CACNA1E, ANO7, CLIC1, AQP11, KCNQ4, KCNA2, GABRA5, CNGA4, SCN8A, KCNK16, MCOLN3, KCNN3, GABRG3, GABRR1, SCN3B, SCN2B, KCNH1, CLCN5, GRIN3A, CACNA1C, GLRA3, KCNN1, RYR3, HTR3A, KCNC3, KCNQ3, HTR3E, GABRA1, CACNA1S, AQP4, ANO1, GJB6, KCNJ1, GRIA2, AQP12A, KCNJ13, KCNG1, GRID1, KCNK13, KCND2, CLIC5, HVCN1, KCNJ15, GJD4, AQP6, KCNJ2, SCNN1G, SCN1A, PANX1, GRIK1, P2RX3, KCNT1, ANO2, TRPC6, GABRB3, GJA4, TRPC1, AQP12B, KCNK9, TRPC7, ITPR2, KCNK17, GABRR2, KCNJ16, AQP3, KCNH6, TRPM3, TRPC4, HTR3C, GRIN2B, TRPM1, KCNH5, KCNA10, ZACN, KCNH7, GJA3, GABRG1, GRIA3, KCNJ3, CACNA1D, KCNB1, GABRA6, CNGA3, KCNJ4, GRIN2C, KCNQ5, GJC3, CACNA1I, KCNN4, KCNG3, KCNMA1, TRPM2, ANO5, KCNB2, CHRNA7, CHRNA10, KCNS2, GJC2, KCNJ6, TRPM7, KCNC1, GABRE, GRIK3, CHRNE, RYR1, KCNA7, HCN2, TRPA1, GJA1, CACNA1B, SCN3A, CLCNKB, CFTR, KCNK3, SCN11A, AQP9, CHRNB4, CLCN1, KCNQ2, NALCN, AQP8, GJA10, GJD3, CHRNA1, TRPV4, KCNK15, TRPV3, GRID2, KCNA4, SCNN1D, KCNV2, PKD2L1, KCNF1, GABRB2, KCNK5, KCNK7, KCNH8, KCNQ1, GABRB1, CHRNA9, GABRG2, CLIC3, KCNK6, GRIK5, GRIA4, KCNT2, TRPV1, SCN5A, GJB2, SCN10A, CLIC2, HCN3, PANX3, GJB4, CNGA1, TRPM6, BEST4, ANO8, KCNG2, CATSPER2, KCNJ9, KCNC2, PKD1, KCND1, GABRR3, HTR3B, KCNK10, P2RX7, AQP10, PKD2L2, TRPM5, CACNA1F, CLCNKA, TRPM4, GRIN2D, GJB5, P2RX5, SCN1B, ITPR3, GJB7, CHRNG, CLCN4, ANO4, CNGB1, KCNK4, MIP, CATSPER4, HTR3D, SCN9A, CHRNA3, BEST1, CHRNA6, SCNN1A, ANO10, P2RX1, GRIN2A, CATSPER3, CHRNB2, P2RX2, HCN1, BEST3, CHRNB3, ANO9, GJB1, GABRA2, CACNA1H, GABRQ, KCNK1, CLCN6, GJA9, KCNJ5, TPCN1, KCNN2
Column: mmc2.xlsx-Sheet_3_-_Ion_Channels-GPCR_Receptor_Kinase_Ion_Channel_Gene_Expression_Levels_in_Human_Epidermal_Melanocytes
Caption: Supplementary data

Genes (87): MAMLD1, DMAC2L, ZNF423, ZNF75D, STON1-GTF2A1L, MYD88, ZFYVE28, HRH4, ATG13, EXOSC10, GIPC1, HES6, WSCD1, TMEM44, ETFBKMT, ITGA7, ZNF662, RGMA, TXLNG, C2, CITED2, PAK4, AKAP19, SGK3, TBX3, LDHC, SRP19, ETV7, CARD8, MLST8, ZNF200, WWC1, HMOX2, DBNDD1, ADAP1, DTNA, RORA, GPRASP3, TBCK, LILRB3, NEK6, SOHLH2, TAS2R4, SLC12A6, METTL26, DHX35, NDUFS1, VPREB3, PMS1, DHX40, CRABP2, PCBP3, PTPRN2, RGS3, NF2, PIWIL1, RPL17, UNC5C, ANKRD13D, NARF, CLDN18, PLA2G4C, PHETA1, BANP, ZNF805, ZNF674, ADARB1, BMP4, NNAT, MYNN, BEAN1, TPK1, TAF1A, NUBPL, CRCP, TDRD12, STUM, WDHD1, TMEM25, HINT1, ALDH3B1, CUX1, DCTN1, SLC67A1, AKTIP, CD248, TRIQK
Column: mmc4.xlsx-Sheet_1_-_HEM-L-Gene_ID
Caption: Supplementary data

Genes (53): PHOSPHO2, KAZN, ARFIP1, C3orf52, RADIL, SNAP23, ACVR1C, PTCH1, GLI2, SEMA6D, SLC44A2, RNF145, PGCKA1, MYO7B, CLDND1, NR6A1, EFHB, FZD6, TRMT10A, CHN1, GRIP1, CXXC4, RASGRF1, KRIT1, DGKA, PNPLA1, SPTA1, HTR7, KRTAP7-1, HK1, CXCL6, ITIH4, SLC24A4, SLC13A3, ZNF83, ATXN3, PGAP2, SULT2B1, GCC2, DCLRE1C, SYCP2L, RGS9, WDR17, SYT1, ACOX1, CDH18, DNAH10, ATAT1, STAC, PHKA1, AOC2, NFASC, MUTYH
Column: mmc4.xlsx-Sheet_2_HEM-D-Gene_ID
Caption: Supplementary data

Genes (1700): DMRT3, CUL3, POU4F3, ZNF438, FOXN4, ZNF552, ZFYVE26, ZNF468, RFXANK, ZFP28, PRDM2, SP7, ZNF420, HOXB6, GMEB2, DMRTA2, ZNF443, SSRP1, PREX2, ZFP37, WT1, ZNF37A, ZNF256, ZNF548, ZBTB46, LEUTX, TSHZ2, PKHD1, PRR3, FOXR1, TAL1, ZNF483, KLF7, VEZF1, HOXA7, H1-1, ZNF410, BHLHE41, NCOA3, ZNF746, ZBTB16, ZC3H6, DEPDC7, GATA3, DBP, ZNF235, ZNF165, LARP1B, MECP2, ZIC4, TFAP4, TERF1, ZNF784, CEBPE, USP39, ZBTB17, HINFP, ESR1, ZNF709, ZNF607, SOX6, ZIC1, SP8, FOXD4L6, ZBTB7C, ZNF805, POU2F3, RIOK2, ZFAT, NFE2L3, NFATC4, ZNF705A, HES7, HOPX, PAX8, ZNF324, ZNF713, ZNF284, ZFP64, PRDM1, CREM, ZNF618, ZNF146, MBD3, ZNF516, KRTAP5-1, KLF1, ETV6, TCF7, POLE4, DZIP1, ZNF763, APTX, PPP1R10, ZNF211, HOXC5, RUNX2, SIX6, ZNF214, CUL4B, ZNF277, ZNF281, ESR2, GRM6, ZFHX4, ZNF358, ZNF334, ZNF660, ZNF485, PLAGL1, BARX1, RFX7, CHD6, JUND, FOXP3, ZNF385B, NCOR2, MAX, OTX1, HOXB5, ZNF569, MGMT, ZZZ3, HOXC10, ZFX, ZNF470, ZNF45, RELL2, TERB1, LMX1B, PLAGL2, SUZ12, ZNF32, ZNF564, ZBTB1, ZC3H13, ZFP14, UNK, ZNF529, BPNT1, SETDB1, ZNF823, RC3H1, ZBTB48, PARP12, ZNF136, GTF2F2, ZNF70, ZNF649, GATA6, NOC4L, ZNF20, ZSCAN18, PLXNB1, ZNF407, ZNF804A, TOX3, TAL2, ZNF224, ZNF510, ZSCAN4, MAFG, RGS11, RPA4, TUT4, NPAS1, HOXA1, PAX5, BACH1, HIF1A, STAT4, ZNF138, ZNF561, SF3A3, ZKSCAN8, HOXA11, HEY2, SALL4, DLX2, ZNF691, ZNF843, ZNF367, TBX2, WDHD1, ZNF85, RREB1, ARX, ZNF699, FOXP2, TBX10, POU6F2, PRDM6, PRDM5, BDP1, PCSK6, ZIC3, ETV2, LIN28A, RARB, ARID3A, HOXD1, KLF2, NFYC, PLXNB3, SLC22A4, SRF, ZSCAN5A, ZNF207, HIC2, ZNF787, SLC2A4RG, ZNF488, ZNF24, ELK4, ZNF493, KMT2C, ZNF347, SMAD4, ZNF780B, CERS3, BCL11B, ZNF761, JAZF1, MTA1, ZSCAN21, IKZF4, ESX1, CERS5, DDIT3, ELF5, ETS2, ZNF528, H1-0, FOSL1, ZBTB5, HSF5, ZNF229, HMGA1, TGIF1, TCEAL8, RFX2, ZNF507, ZNF302, NR2F2, PRB3, ZNF786, ZFHX2, PAWR, MITF, RNF166, ZNF549, FOXP4, POU1F1, ZSCAN5B, ZNF117, ZNF160, TRIM23, MYBL2, SIX5, SOX7, PPARG, ZNF506, SOX18, PKNOX1, SPIC, RFX1, KLF9, ZIC5, MAFA, ZNF221, TP53, ETS1, GTF2F1, MYB, ZNF250, TEAD1, IKZF2, ZNF597, ZC3H7A, SSB, MAZ, NPAS4, ARID2, BACH2, TAX1BP1, NFIA, KLF16, NFAT5, BSX, ZNF28, ZNF773, HSF2, RBM6, FOXQ1, ZNF439, HOXD3, CDX2, ZNF280A, FOXD2, ZBTB20, SMAD2, ZNF783, FOXE3, ZSCAN29, ZNF554, PRDM7, FOXC1, MET, ZBTB14, ONECUT1, ZNF679, ZNF687, RBM27, ZBTB32, RBM5, PLXNB2, DLX3, TOX2, BAZ2A, ZNF598, ZMAT3, POLR2L, ZXDA, ZNF491, HHEX, ATF6B, SIX2, TP73, NFATC1, ZNF8, BATF3, MESP2, ATXN7, ZNF148, SKI, ZNF419, NFXL1, ZBTB4, PRDM8, MEIS3, ZNF705D, RXRG, ZNF655, EMX2, RNF114, HOXA10, ZNF738, HOXD8, HOXB9, SIX4, ZNF606, PLXNA3, AHCTF1, ZNF500, THAP7, ZNF620, EWSR1, RBM22, TFAP2C, ZBTB34, CREB3L4, ZNF234, ZNF517, ZNF132, ZFP2, RBSN, CUL2, TBR1, TCF3, ZNF665, MBNL2, ZNF692, POU4F1, ZNF467, HSF1, MEIS1, GATAD2A, PLEK2, BCL6B, HES6, IRX6, PSMD12, ZNF574, ZBTB44, ZNF484, ZNF350, NOBOX, ZKSCAN5, ZNF79, PHB2, NR1I2, CENPB, ZNF766, SALL1, CREB3L1, NFATC3, TRPS1, ZNF599, ZNF800, ZNF280D, MIER1, ETV4, HIF3A, MAFB, SOX4, MSC, ZFPM2, HOXB2, NHLH2, EIF3K, RNF113A, SMARCC2, ZNF174, ZNF696, CERS6, ZBP1, TFAP2D, SRY, CUX2, TIGD5, MRRF, IRF8, ZNF362, EZH2, SMAD3, ZNF142, ZNF16, FBN1, LMX1A, ZBTB24, DEPTOR, STAT5A, ZFP36, ZBTB18, BNC2, PHF20, DACH2, ZIM2, ZNF551, MYT1L, ZNF829, FOSB, IRF7, HMBOX1, STAT3, GLIS1, NCOA2, ZNF429, YBX2, EOMES, SOX30, PLEK, ZNF394, ZNF585B, NR3C1, WNT8B, ZNF662, ZNF35, ZNF625, CHAMP1, HOXC8, ZBTB41, ZNF319, ZNF366, RORB, ZNF345, MBNL3, ZFP36L1, DPF2, SP3, ZNF17, NOTO, TFDP1, ZNF512B, PRR12, ZNF672, LHX6, CLOCK, ZBTB3, PBX1, HES3, POU2F1, ZNF77, LHX9, PLXNA2, ZNF718, ALX3, CAMTA1, MYC, PROP1, VPS72, BMAL2, TIGD7, NUFIP1, RFX4, MSX1, ZNF121, USF1, MKRN1, ZNF582, ZNF182, SMAD9, ZBTB35, DMRT1, THAP3, ZNF710, ZBTB45, COPS4, ZNF717, ZNF845, ZNF595, HOXB8, NCOR1, ZNF326, CREBZF, NR1D1, DNAJC21, EGR1, ZNF514, FEZF1, HMG20B, ZNF836, ZRSR2, ZNF460, ATF4, ZNF689, ZSCAN32, FOXO1, NR6A1, SEMA4A, NKRF, FLI1, SNAI2, POU3F2, NFE2L1, ZNF444, BRPF1, RBM10, NHLH1, EZH1, GATA5, TPRX1, KMT2A, ZNF594, ZBTB40, ZFP62, ZNF25, THAP9, ZNF14, ZNF683, ZNF212, ZBTB11, SPI1, ZNF205, ZNF227, ZNF670, TFCP2L1, MLLT3, JRKL, NKX2-8, CXXC1, SOX13, ZFPM1, ZNF177, NR0B2, GLIS3, ZNF83, JDP2, MATR3, SOX11, GLI2, CEBPA, ZNF611, ZFP42, SALL3, HOXA2, FOXO6, LENG9, ZFP69B, ZC3H11A, ZSCAN1, ZNF576, VAX2, ZNF839, CDC5L, ZEB1, MESP1, PLXND1, ZNF583, KRABD5, ZNF384, TRMT1, PAX9, FOXN1, FOXJ1, TSHZ3, PBRM1, ZNF461, LARP4B, ZNF239, COPS3, ZNF12, ZNF285, PBX3, TTF1, SCRT1, ZNF560, ZNF587, OVOL1, MTA3, LYL1, ISX, TBX3, TCF7L1, ZFR, ZNF568, ZNF586, ZNF274, ZNF264, TFAP2A, ZNF674, ZNF335, YBX3, ZNF431, DUXA, NEUROD1, ZNF451, ZNF436, ZBTB37, LBX2, GPR155, NR1H4, TSC22D1, NR5A1, CHD2, THAP4, ZNF268, TUT1, ZNF230, FOXD4L5, ARNT, ZFP3, CCDC71, SP1, WIZ, ZNF248, RBPJL, SNAPC4, AKAP8, SP6, CUL1, TOE1, MTA2, THAP8, ZNF365, ZNF558, POU2F2, ZNF502, ZXDB, NKX3-1, MXD3, NR4A2, SKOR1, TCFL5, ZNF600, ZNF93, ZNF222, ZBED3, RAPGEF4, ZNF559, TEAD2, FOXR2, THAP1, ZNF513, ALX1, DRAP1, DEPDC1, HOXA5, POU6F1, NOC3L, SP140, ZSCAN9, KRTAP5-9, KLF14, IKZF5, PITX3, ZGPAT, THRA, RELA, NEUROD2, PLXNA4, ZNF415, TCF4, CBX2, MBD1, CSDE1, ZNF254, ATF2, ZNF550, ZNF747, HMGB3, LHX4, ZNF639, RUNX3, POU3F3, YBX1, ZSCAN22, ADGRA1, MXD1, MYOG, IRF6, CREBL2, E2F5, ZNF486, ZNF114, IRF5, BRD9, FOXG1, DACH1, ZNF512, USF3, HLX, ATMIN, ZNF426, CASZ1, CEBPB, ATF3, OSR1, ZNF782, ZNF521, GLI1, H1-4, STAT1, PBX2, CUL5, FOXA1, ZNF474, ZKSCAN4, GABPB1, RGS9, DHX34, SSH1, ADNP2, BATF, HOXC4, MXD4, ZNF791, ZMAT1, TLX3, ZNF385D, PATZ1, ZNF251, FOXL2, ZBTB22, ZNF700, GTF2E2, ZNF540, ZNF503, ZNF593, U2AF1, LARP1, PKNOX2, PRRX1, ZNF562, ZNF263, ZNF536, SRCAP, TP63, RARA, ZNF768, ZNF616, TIPARP, RARG, ZNF676, HOXA13, ZSCAN10, E2F3, TRIM32, AFF1, ZNF84, POGK, ZSCAN12, ZNF141, CASP8AP2, MST1R, ZNF337, EEA1, NFRKB, ZNF648, ZC3H4, ZNF219, NCOA1, REPIN1, DNAAF9, THAP11, ZNF653, ATOH7, LIN28B, BACC1, POU5F1, HES2, ZFP30, ZNF430, ZNF790, ZNF329, TCF21, ZNF428, ZNF580, YY1, SP110, PMS1, ZNF10, SMARCE1, ELF4, RNF138, SMAD7, STAT5B, TRIM3, KCMF1, ZMAT5, MBNL1, HNF4G, ZNF184, NR2C2, ZNF423, BMP2, ZNF300, ZNF99, NRL, ZFHX3, ZBTB49, RPA2, ZBTB25, ZNF778, DOT1L, ATF1, PROX2, NFE2, IQCN, TIGD2, ZNF497, ZNF180, ZKSCAN1, ZSCAN20, NUP42, NFATC2, ZBTB10, NFIC, LCORL, GRHL1, KLF10, REL, ZNF623, HMGA2, PHOX2B, HBP1, RCOR1, AHDC1, DMBX1, ZNF236, FOXH1, KAT6B, SOX9, MRPL28, PRDM14, MIDEAS, GZF1, TRERF1, SETBP1, NFKB2, ZNF287, GABPA, PPARA, PKHD1L1, PPP1R13L, NFKB1, DEPDC5, ZNF613, ZNF565, ID3, KLF8, IFI16, ZNF708, LARP4, SATB2, ZNF175, NR2F1, PRDM10, SREBF1, CHRAC1, ZNF441, MEOX1, ZNF197, ZNF654, ZNF704, DR1, AKAP8L, AR, ZNF610, NFE2L2, DVL3, KLF6, ID4, ZNF124, ZNF804B, ZNF577, ZBTB12, ZFP91, ZNF320, TUT7, GCM2, DMAP1, OVOL2, ZNF107, TADA2A, PBX4, ZC3H10, ZBTB21, ZNF703, CREB5, HOXC9, ASH1L, ZNF677, PSMD11, TFCP2, ZNF112, THAP12, H1-5, CTCF, ZSCAN23, ZFP1, IRX1, YY2, MYSM1, HLF, AHR, PLXNC1, GTF3A, RXRB, ZNF202, SNAI1, MXI1, IRF9, TBX1, ZNF391, DLX4, ZNF771, RFX3, ZC3H15, CHD1, ZNF808, GRHL2, ZNF396, THAP6, ERG, ZNF382, GPATCH8, SMARCA1, CARHSP1, ZNF490, ZNF273, PAX4, PRDM16, KLF15, DMRTC2, ZNF530, HOXB4, ZNF584, HES4, FOXJ3, ZNF155, ZNF780A, ZNF557, ZC3H18, H1-2, TCF23, DLX1, ZNF267, MYNN, ZNF276, SOX2, ZNF589, DNAJC1, ID1, MGA, TRIT1, IRX2, FOXF1, HOXA6, ZNF275, MEF2C, ZNF675, CREB3L3, MIER3, CUX1, POLE3, FOXD3, ZFY, FOXJ2, GLIS2, FGD1, TFAM, ZNF716, GATA4, ZNF341, ZNF283, SPIB, HLA-DQB2, ZNF200, ZNF684, EBF1, TBX6, ARID5B, EP400, DPF1, DLX5, ZNF626, ZNF100, ZNF404, PPARD, SCAPER, KLF12, ZFP69, KLF5, FMNL2, NRF1, HOXD9, MEF2B, NR2F6, ZNF385A, NKX2-4, ZNF707, ZNF776, TFDP3, FOXD4, ZHX2, HMX1, AEBP2, ZNF572, HLA-DQB1, MBD4, TBX22, E2F1, ZNF628, SOHLH2, ZNF496, NFX1, ANAPC2, GCM1, FBXO41, TSC22D4, TCF19, CHD9, ZNF34, FOXM1, ZKSCAN2, ZNF2, LARP6, ZNF280B, TFDP2, ZNF134, HOXC13, SP100, SIX1, ZNF706, MYBL1, ZNF524, ZNF571, ZNF541, CEBPZ, ZNFX1, KIAA1549, ZNF101, XPA, ZNF671, TFEB, ZNF678, RBM26, RORA, ZBTB26, HOXD4, NR4A1, BCL11A, ZNF425, HOXA9, ZNF711, MACF1, OLIG2, XBP1, JUN, HIVEP3, TFE3, ZNF608, HOXC11, BARX2, AP5Z1, MEF2A, PAX2, GFI1B, TBX18, ADAMTS19, RGS7, ZBTB33, BATF2, ZNF621, ZBTB7A, FIZ1, ZNF442, TGIF2, ZNF3, ZNF223, PDS5B, ZNF225, DPF3, ZNF835, ZNF106, CREB1, ZBED4, MKRN2, TUB, ZNF774, EBF3, AKNA, ZNF354B, ZNF91, ZNF681, NFIX, DHX57, MKRN3, RAPGEF5, BMAL1, HIVEP2, EGR4, ERF, HP1BP3, ZFP41, ZSCAN25, E4F1, ZIM3, ZNF449, FOXI2, TWIST1, VDR, THAP2, HMGB1, ZSCAN26, GBX2, CBFB, ONECUT2, ZHX3, CPSF4, CPSF4L, NR2C1, LHX8, ZNF398, NR2E1, DBX2, TBX20, CRX, STAT2, ZNF304, LGR4, ZNF383, ELF1, ZNF846, SIM2, U2AF1L4, ZC3H7B, CIC, CERS2, ZNF750, HES1, ZNF76, FOXO3, ZNF664, ZNF697, USF2, ZNF471, SETDB2, TSC22D3, PLAG1, ZNF518A, FOXK1, MBD2, ZNF605, THAP10, SOX21, YEATS4, FAM170A, ZUP1, RXRA, MTF1, HMG20A, ZNF44, PRDM12, ZNF764, BCL6, H1-3, ZNF573, PDX1, ZNF556, CBLL1, SMAD6, ZNF215, TCF20, ZNF33B, GTF2IRD2B, UNKL, ZNF567, FOXP1, NR1I3, KAT7, ZNF33A, ZNF619, ZNF233, UBP1, TFAP2E, ESRRG, ZNF280C, MZF1, CHD7, RC3H2, MYCN, ARGFX, SHOX, TEAD4, GON4L, THAP5, ZNF343, MIS18BP1, ZNF721, GFI1, PRDM4, AFF3, ZNF609, HOXC6, SATB1, ZNF432, NR3C2, ZNF417, TIGD3, NR0B1, ZNF641, CSDC2, E2F4, ZNF644, ZC3H14, RBPJ, ZBED2, ZNF140, MECOM, PITX2, ATF5, MAFF, LHX2, RAG1, ZNF749, KAT8, ZDHHC19, ZNF346, H1-10, KNTC1, ZSCAN16, CRAMP1, SLC39A10, DEPDC4, ZNF875, IRX3, ZSCAN2, HOXB7, GATAD2B, ZMAT2, FOXA3, POGZ, ZFP57, CD36, RNF213, FOXN3, NPAS3, ZNF566, CAMTA2, FARSA, HNF1A, HOXD10, TBXT, PRDM15, UBR4, TLX2, ZNF765, ZC3H3, TIGD4, ZHX1, ZNF669, RFX5, ZFP90, ZKSCAN7, ZNF596, ZNF830, KLF13, SOX5, HMGB2, ZXDC, RERE, ZNF627, NANOG, INF2, ZNF143, NR5A2, IRF2, SSH2, IRX4, ZNF579, PRDM9, PAX3, HEY1, ZNF286A, TBX21, MLLT1, ZNF837, TBX19, ZNF527, TRAFD1, BNC1, TCF24, SOX8, ESRRA, RBM20, PIKFYVE, ZMAT4, HOXD11, ZNF213, FOXO4, HNF4A, KLF17, TCF25, KLF11, MIXL1, E2F6, ZIK1, KAT5, ZNF480, ZNF682, ZKSCAN3, BBX, PLXNA1, NEUROG2, ZNF232, ZNF622, ATF6, ZNF544, ZFP36L2, ZNF680, ALX4, ZNF585A, RBAK, ZNF18, SNAI3, ARNT2, ZNF208, DPRX, VENTX, ZNF217, CIZ1, ZNF181, GATA2, ZNF473, GTF2H2, SMARCA5, CREB3, ZNF189, IRF3, GSC, ELF3, ZNF789, IRX5, E2F8, LHX1, BARHL2, ZNF547, ZFP82, BCLAF1, ELK1, RUNX1, FOS, FAM171B, NR1D2, ETV3, ZNF592, SPDEF, KAT6A, CEBPG, LARP7, ZNF92, ZNF775, CREBRF, ZNF695, EXOC2, GLI3, DMRT2, DEK, NR1H3, MIER2, ZNF226, DVL2, PHOX2A, ZNF266, HESX1, E2F7, TERF2, ZNF43, EDF1, FOXD4L1, GATAD1, NKX3-2, ZNF75D, TCF7L2, SMAD1, CREB3L2, ZNF526, TCF12, ZNF799, PREB, DVL1, ESRRB, BARHL1, GATA1, ZNF7, TBX15, FOXL1, ZNF311, ZBTB9, ZNF638, ZNF563, DMRTA1, RLF, EHF, YOD1, ZNF462, NR2E3, SOX12, ZNF821, COPS2, ZNF71, ZFP92, ZNF793, ZNF317, NFIL3, MLXIP, ZBTB7B, ZNF701, CENPT, MYCL, THRB, ZNF575, ETV7, NFIB, SOX15, MAFK, ZNF532, BHLHA15, HMGXB4, HELZ, MNT, MYT1, FOXN2, ZNF69, ZNF454, PAX1, ZNF154, SORBS2, DISP3, ZNF81, PROX1, ARHGAP35, SHOX2, HES5, TOX, ZNF646, ZNF253, SALL2, ZIC2, ZBTB47, E2F2, MSX2, SP4, DNAJC2, AFF4, ZSCAN31, ZNF578, SF3A2, ZNF446, ZNF48, TERF2IP, NFYB, HOXB13, ZNF501, ZNF354C, UBTF, ZNF519, ZNF331, CTCFL, ZNF133, ISL1, EN2, IRF4, ZBTB2, SLC4A10, TEAD3, STAT6, ZNF395, HOXB1, ZNF26, ZNF770, HOMEZ, ZNF22, GRHL3, DZIP1L, SLC30A9, VAX1, ZNF570, POU3F1, DUSP12, TIGD6, HOXB3, HNF1B, ATOH8, SREBF2, ZNF827, ZNF629, SMARCC1, ADAR, AIRE, ZNF414, TBX4, ZNF385C, ZNF546, ZNF667, ZC3H8, ZNF714, ZNF282, SMAD5, DMC1, DSP, DLX6, ZNF354A, IRF1, INSM1, POU3F4, SOX1, ZNF416, BOLA1, HEYL, HOXA4, FOSL2, ZNF408, MAEL, ZNF41, KLF3, SOX10, ZNF80, ASCL3, SHPRH, SP5, SKIL, ZNF555, DEAF1, BAZ2B, ST18, TSHZ1, FOXK2, EPAS1, ANKZF1, JUNB, DMTF1, ZNF777, ZNF169, PRMT3, ZNF257, ZNF740, CUL4A, TFAP2B, ZNF296, OTP, RCOR3, ETV1, NSD2, HSF4, ZNF479, UBE2K, TOX4, HIVEP1, PRB4, HOXA3, HDX, ZNF292, ZFR2, MEOX2, RAX2, ZNF57, ETV3L, ZBTB43, TFEC, DUS3L, SCML4, ZBTB38, ZBTB6, DEPDC1B, ID2, BOLA3, ZNF260, ZC3HAV1, SP2, ZNF445, RHOXF1, ZNF792, HIC1, TBX5, NKX6-1, RELB, MYRF, SSH3, ZNF75A, ZNF581, ELF2, ZNF333, ZNF322, BHLHE40, ZBTB39, GMEB1, HOXD13, EGR2, ZNF318, RAPGEF3, PLEKHA4, KIN, MEF2D, ATF7, NKX2-2, ZEB2, NRK, ZNF615, NFYA, NR4A3, ZNF135, ADAMTS17, ELK3, ZNF157, SIX3, MEIS2, ZNF23, RAD51, PHF21A, PRDM13, ZDHHC11, ZNF543, EBF4, SEBOX, PAX6, ZNF652, ZNF74, ZNF90, NR1H2, FOXF2, ZNF30, ZNF624, ZNF841, ZNF433, KLF4, GTF2IRD2, ZNF19, OSR2, FARSB, NPAS2, SKIDA1, YEATS2, PCGF6, LEF1, LCOR, ETV5, ZNF658, ZNF440, TSC22D2, RNF125, MINK1, RCOR2, CERS4, ZNF688, ZNF518B, ZNF98, MAF, MLX, EGR3, ZNF511, ZNF772, ZNF668, ZNF418, ZNF195, REST, ADNP, TEF
Column: mmc3.xlsx-Transcription_factors-Transcription_Factor_Gene_Expression_Levels_in_Human_Epidermal_Melanocytes
Caption: Supplementary data

Paper: PMC4459764
